Paper: PMC9589189
Source: Rummagene, which extracts columns of genes from supplementary tables. Genes are given as human symbols even where the study used another organism, and not in the table's order.

Column: mmc2.xlsx-Sheet1-Unnamed_2
Caption: The cDNA expression plasmid OR library is shown in **Table S1**  Table S1. cDNA expression plasmid OR library, related to Figures 3 and 4Table S1 is found online at Mendeley (https://doi.org/10.17632/dkpxj9ckkv.1)
Genes (379): OR10R2, OR10W1, OR51I2, OR7D2, OR4D9, OR7G3, OR4N5, OR1S2, OR4K15, OR6K2, OR52R1, OR4D10, OR13C9, OR8D2, OR52N2, OR8H2, OR2A4, OR7E24, OR6N1, OR2AT4, OR4F21, OR1K1, OR5AS1, OR4A47, OR1J4, OR8U1, OR4F15, OR1M1, OR51E1, OR2T35, OR5K3, OR52A1, OR5L2, OR2A12, OR8H3, OR11H1, OR5B3, OR2H2, OR6P1, OR7C2, OR10A5, OR2M2, OR10H4, OR56B4, OR2A1, OR51B2, OR2T7, OR52E8, OR6C2, OR13F1, OR4L1, OR1L8, OR5M9, OR52L1, OR5P2, OR2B2, OR51B5, OR51G1, OR5AU1, OR52E1, OR4N4, OR2M7, OR4A5, OR4S2, OR6F1, OR9Q2, OR51S1, OR51G2, OR8G5, OR8A1, OR6K6, OR10H3, OR8U8, OR2M5, OR2T27, OR4D5, OR4C13, OR5B2, OR13A1, OR14K1, OR2AE1, OR1A1, OR51D1, OR52E5, OR7C1, OR5J2, OR4F6, OR51A2, OR52J3, OR6C1, OR9A4, OR5D13, OR10G7, OR10H1, OR13D1, OR5AP2, OR6C3, OR6C65, OR6S1, OR2L5, OR10A3, OR5M8, OR6N2, OR52H1, OR10AD1, OR6Q1, OR4K5, OR14C36, OR1L1, OR51A7, OR2T2, OR8K5, OR4K17, OR8D1, OR10T2, OR2T4, OR10A2, OR1D2, OR10Q1, OR2F2, OR56A5, OR2T6, OR11A1, OR1J1, OR9G1, OR6B3, OR4C46, OR3A3, OR52N1, OR4N2, OR52W1, OR2G6, OR2V1, OR51V1, OR7A10, OR5M11, OR2W3, OR2A5, OR52E4, OR6C75, OR52E6, OR51A4, OR2G3, OR14I1, OR10K1, OR10C1, OR2Z1, OR2T8, OR6C74, OR5D18, OR2AP1, OR5B17, OR10G4, OR11G2, OR5AR1, OR2Y1, OR10P1, OR2L2, OR51B6, OR52B4, OR1N1, OR4K2, OR56A4, OR2AG1, OR10A4, OR5A1, OR2F1, OR13G1, OR4C5, OR8B12, OR56A3, OR6C4, OR2A2, OR4K13, OR1Q1, OR6C70, OR2A14, OR4A15, OR8B2, OR52E2, OR2J3, OR13C4, OR2A25, OR1J2, OR2M3, OR9G9, OR6B2, OR8U3, OR1L3, OR4M2, OR7G2, OR6B1, OR4Q3, OR1S1, OR8D4, OR5H2, OR9G4, OR2B11, OR5M10, OR11H2, OR52D1, OR4E2, OR10J5, OR4K14, OR52K2, OR2A7, OR10G6, OR2W1, OR5H15, OR1L4, OR4P4, OR6V1, OR14A2, OR4C15, OR5H6, OR1E1, OR51E2, OR10A7, OR5M3, OR2AK2, OR52I1, OR56A1, OR10A6, OR10H2, OR7A17, OR1E2, OR4A16, OR10H5, OR6A2, OR5AN1, OR2L8, OR4D2, OR13C5, OR6X1, OR3A2, OR2T34, OR2T29, OR5H1, OR8K3, OR9K2, OR2B3, OR1B1, OR5L1, OR9Q1, OR51T1, OR10G2, OR1C1, OR7D4, OR10J1, OR8I2, OR5AC2, OR12D2, OR51F2, OR1F1, OR52N4, OR8B3, OR4X1, OR2T1, OR6M1, OR6T1, OR2T33, OR5B12, OR4C45, OR2M4, OR7G1, OR8G1, OR51L1, OR4X2, OR2C3, OR2J1, OR11H6, OR5T2, OR2D3, OR14A16, OR5D16, OR5K1, OR4F17, OR5T3, OR10X1, OR4C12, OR2J2, OR8S1, OR5B21, OR7A5, OR4M1, OR1L6, OR2T10, OR52N5, OR10D3, OR2T5, OR51I1, OR13C2, OR11H4, OR5K4, OR2H1, OR5P3, OR2AJ1, OR2T12, OR51Q1, OR12D3, OR2V2, OR9A2, OR10V1, OR5I1, OR4C11, OR52A5, OR1D5, OR6C6, OR1G1, OR2L13, OR5A2, OR6C68, OR52M1, OR51M1, OR4D6, OR52I2, OR8B8, OR1N2, OR2AG2, OR5H14, OR13C8, OR56B1, OR13C3, OR6Y1, OR5D14, OR5C1, OR10G3, OR5T1, OR13H1, OR14J1, OR1A2, OR52B2, OR4B1, OR8J3, OR4K1, OR5W2, OR51B4, OR4C16, OR2T3, OR6C76, OR4C3, OR51F1, OR6J1, OR8B4, OR10G9, OR11H12, OR5V1, OR52B6, OR10G8, OR2G2, OR8U9, OR4C6, OR1I1, OR5F1, OR5M1, OR52K1, OR4D1, OR8J1, OR2L3, OR3A1, OR4F5, OR4D11, OR2B6, OR11L1, OR4S1, OR2S2, OR2C1, OR2K2, OR10Z1, OR8H1, OR9I1, OR2T11, OR10AG1, OR8K1, OR10S1, OR5K2, OR5AK2, OR2D2, OR13J1

Column: mmc2.xlsx-Sheet1-Unnamed_4
Genes (378): OR9A2, OR5T3, OR6B1, OR1Q1, OR10Z1, OR8G5, OR2T11, OR4X2, OR6C6, OR2J1, OR5H15, OR6C68, OR5A1, OR8H3, OR52H1, OR4D1, OR5B17, OR56A3, OR8S1, OR5J2, OR13A1, OR51D1, OR4X1, OR4D5, OR10W1, OR5D14, OR12D2, OR4K14, OR56B1, OR6S1, OR2B11, OR2AG1, OR5M10, OR1G1, OR8H2, OR10D3, OR4P4, OR13F1, OR52I2, OR52E2, OR4D6, OR10G4, OR4K13, OR10H1, OR2H1, OR2W3, OR5P3, OR4N5, OR2Z1, OR2J2, OR10Q1, OR52N2, OR9G9, OR10G6, OR14C36, OR51E1, OR51B6, OR4B1, OR1D2, OR5H6, OR4D9, OR10A2, OR52N1, OR5K2, OR7C1, OR5H1, OR2L5, OR8K3, OR8U3, OR1S1, OR6N2, OR4A16, OR8H1, OR56A4, OR10H2, OR7C2, OR5H2, OR2G2, OR1C1, OR4F6, OR5AU1, OR52N5, OR51A4, OR10R2, OR5D16, OR6C74, OR4F21, OR52E1, OR1B1, OR6Y1, OR51A7, OR8K5, OR2M2, OR13H1, OR8B3, OR56A1, OR2T33, OR2AJ1, OR5L1, OR10AD1, OR4A5, OR1E2, OR13G1, OR1M1, OR52A5, OR52K1, OR4C12, OR4N4, OR4F15, OR5C1, OR2AE1, OR51T1, OR9I1, OR6C70, OR1F1, OR4A47, OR4K15, OR5H14, OR4K17, OR52W1, OR10P1, OR14J1, OR9Q2, OR5L2, OR52B4, OR4D2, OR5AN1, OR10G8, OR7G1, OR2T34, OR2M4, OR5B21, OR6P1, OR6A2, OR10A4, OR5AC2, OR11H4, OR6C75, OR52B6, OR2A12, OR2T2, OR3A2, OR13C2, OR2B6, OR2L13, OR8A1, OR2L2, OR6C3, OR11A1, OR8J1, OR8U1, OR2T7, OR6N1, OR10V1, OR10J5, OR10H4, OR4K1, OR1L1, OR9G1, OR51B2, OR8D2, OR10H3, OR2L8, OR6C1, OR2AG2, OR52E4, OR51G2, OR8B12, OR8U8, OR7G2, OR52M1, OR6C2, OR4K2, OR6C65, OR2T6, OR52I1, OR1N2, OR6K3, OR6K6, OR5M1, OR13J1, OR5AK2, OR2G3, OR10G2, OR5D13, OR2W1, OR52A1, OR14K1, OR10J1, OR13D1, OR1L3, OR11H2, OR14I1, OR6T1, OR51S1, OR6M1, OR52D1, OR5K3, OR6V1, OR1N1, OR4C16, OR13C3, OR4C13, OR4A15, OR2A2, OR51F1, OR5T2, OR5M9, OR14A2, OR52N4, OR2A7, OR51B5, OR8G1, OR2M3, OR2K2, OR1J2, OR8I2, OR2F1, OR51V1, OR2T29, OR11L1, OR10AG1, OR5B3, OR5B2, OR8J3, OR2D2, OR5AS1, OR5D18, OR2F2, OR6B3, OR13C5, OR10A5, OR10C1, OR52R1, OR2T5, OR2L3, OR4L1, OR5A2, OR2J3, OR13C4, OR51F2, OR2G6, OR7A10, OR1A2, OR4S2, OR5W2, OR52E5, OR7D4, OR4C3, OR10T2, OR2A1, OR1S2, OR6J1, OR51G1, OR2S2, OR2Y1, OR4K5, OR7A17, OR4F17, OR51Q1, OR2A14, OR2A5, OR2M5, OR13C9, OR5K1, OR52B2, OR6B2, OR52J3, OR56B4, OR10H5, OR51E2, OR4F5, OR12D3, OR8B8, OR2B3, OR3A3, OR11H12, OR5I1, OR2T4, OR4N2, OR7A5, OR4M1, OR9Q1, OR2C3, OR6C76, OR4C46, OR1K1, OR5P2, OR51L1, OR52L1, OR2D3, OR2A25, OR51B4, OR7G3, OR2T35, OR4D10, OR1J4, OR10K1, OR51I1, OR8B2, OR8K1, OR52E6, OR3A1, OR4C11, OR1I1, OR2AP1, OR11G2, OR8D4, OR2T1, OR10G3, OR5V1, OR8D1, OR2C1, OR9A4, OR6K2, OR2T8, OR2V2, OR2AT4, OR56A5, OR8B4, OR2A4, OR2V1, OR9G4, OR5M3, OR5M8, OR6F1, OR4D11, OR2H2, OR2T10, OR10A6, OR6X1, OR4S1, OR1J1, OR51M1, OR14A16, OR4Q3, OR2M7, OR10A7, OR4C15, OR10G7, OR1A1, OR11H1, OR1L6, OR2T27, OR4E2, OR1L4, OR5B12, OR2T12, OR5T1, OR6Q1, OR4M2, OR51A2, OR7E24, OR6C4, OR1D5, OR13C8, OR52E8, OR2B2, OR10X1, OR4C6, OR5M11, OR11H6, OR2T3, OR52K2, OR4C5, OR5F1, OR7D2, OR8U9, OR4C45, OR5AR1, OR1L8, OR1E1, OR2AK2, OR5AP2, OR10S1, OR10A3, OR51I2, OR5K4
